Paper: PMC11088043
Source: Rummagene, which extracts columns of genes from supplementary tables. Genes are given as human symbols even where the study used another organism, and not in the table's order.

Column: 13071_2024_6266_MOESM6_ESM.docx-0-Gene_name
Genes (10): GAPDH, TIMP3, INHBA, JUND, VSIG4, STC1, TNFSF13, ITGA2, IRF7, IRF8
